Paper: PMC9606578
Gene lists read by software from the paper's tables and supplementary files (Rummagene). Names were converted to human gene symbols, whatever the organism studied; row order is not kept.

Column: Table_6.xls-Sheet1-GP1BA
Caption: Click here for additional data file
Genes (104): AGRN, CCND1, CD36, CD44, CD47, CDKN2A, CHAD, COL11A1, COL11A2, COL1A1, COL1A2, COL2A1, COL3A1, COL4A1, COL4A2, COL4A4, COL4A6, COL5A1, COL5A2, COL5A3, COL6A1, COL6A2, COL6A3, COL6A6, COMP, DAG1, EP300, FN1, GP1BB, GP5, GP6, GP9, HDAC1, HDAC10, HDAC5, HDAC7, HDAC9, HMMR, HSPG2, IBSP, ITGA1, ITGA10, ITGA11, ITGA2, ITGA2B, ITGA3, ITGA4, ITGA5, ITGA6, ITGA7, ITGA8, ITGA9, ITGAV, ITGB1, ITGB3, ITGB4, ITGB5, ITGB6, ITGB7, ITGB8, KAT2A, KAT2B, KRAS, LAMA1, LAMA2, LAMA3, LAMA4, LAMA5, LAMB1, LAMB2, LAMB3, LAMB4, LAMC1, LAMC2, LAMC3, MTOR, MUC16, MYC, PIK3CA, PTEN, RELN, SDC1, SDC2, SDC3, SDC4, SIRT1, SIRT3, SIRT5, SIRT6, SPP1, SV2A, SV2B, SV2C, THBS1, THBS2, THBS3, THBS4, TNC, TNN, TNR, TNXB, TP53, VTN, VWF
